Paper: PMC6667780
Source: Rummagene, which extracts columns of genes from supplementary tables. Genes are given as human symbols even where the study used another organism, and not in the table's order.

Column: lupus-2019-000328supp001.docx-0-Genesymbol
Genes (48): AMTN, B2M, BST2, C3, CCL2, CD74, CXCL10, CXCL11, CXCL9, DDX60, DDX60L, DTX3L, GBP1, GBP4, HERC6, HLA-A, HLA-DRA, IFI16, IFI27, IFI44, IFI44L, IFI6, IFIH1, IFIT1, IFIT3, IFITM1, IFITM3, KLHDC7B, KRT1, MX1, OAS1, OAS2, OAS3, PARP14, PARP9, PLSCR1, S100A7A, S100A8, S100A9, SAMD9L, SAMHD1, SERPINB3, SRGN, STAT1, TAP1, TLR3, TRANK1, XAF1

Column: lupus-2019-000328supp001.docx-1-Gene_symbol
Genes (77): ANGPTL7, APOL6, B2M, BST2, C1R, C3, CCL2, CD34, CD74, CMPK2, COL12A1, COMP, CRLF1, CXCL10, DDX60, DDX60L, DTX3L, DUSP10, EIF2AK2, EPSTI1, GBP1, GBP4, GXYLT2, HERC6, IFI16, IFI27, IFI44, IFI44L, IFI6, IFIH1, IFIT1, IFIT3, IFIT5, IFITM1, IFITM2, IFITM3, IRF9, ITGB6, KLHDC7B, KRT1, LAMP3, LGALS3BP, LYZ, MOXD1, MX1, OAS1, OAS2, OAS3, PARP12, PARP14, PARP9, PI15, PLSCR1, POSTN, RIGI, RNF213, RSAD2, RTP4, S100A7, S100A7A, S100A8, S100A9, SAMD9L, SAMHD1, SERPINB3, SERPING1, SLC1A4, SP100, SRGN, STAT1, TAP1, TIMP1, TLR3, TRANK1, TRIM22, USP18, XAF1
